Paper: PMC9516389
Gene lists read by software from the paper's tables and supplementary files (Rummagene). Names were converted to human gene symbols, whatever the organism studied; row order is not kept.

Column: mmc1.docx-1-Gene
Caption: Multimedia component 1
Genes (5): ACTA2, CDC42, HAS2, ITGA5, RPS18
